Paper: PMC9798721
Source: Rummagene, which extracts columns of genes from supplementary tables. Genes are given as human symbols even where the study used another organism, and not in the table's order.

Column: 12944_2022_1759_MOESM1_ESM.docx-0-Table_S1_124_factors_were_identified_as_lipid_droplet-associated_factors_by_literature_search
Caption: Based on the literature search and analysis, **1**  Additional file 1: Fig. S1. Flow chart of literature search. Fig. S2. Gene heat map in HCC patients. Fig. S3. Gene expression differences in the TCGA dataset. Fig. S4. Differential expression of proteins in the TCGA dataset. Fig. S5. Prognosis value for overall survival in the TCGA dataset. Fig. S6. Gene expression differences in the ICGC dataset. Fig. S7. Prognosis value for overall survival in the ICGC dataset. Fig. S8. Univariate COX regression analysis. Fig. S9. The expression pattern of the 3 genes. Fig. S10. The prognostic value of the ER stress-related signature in TCGA and CGGA datasets. Fig. S11. The prognostic value of the ER stress-related signature in TCGA dataset. Fig. S12. Correlation between the 10 genes and their genetic alteration status. Fig. S13. The expression profiles of the proteins. Fig. S14. Association between the signature and clinicopathologic features in ICGC datasets. Fig. S15. Relationship betweenthe risk signature and immune checkpoints. Fig. S16. Forest plot of the univariate and multivariate Cox regressionanalysis in the ICGC cohorts. TableS1. 124 factors were identified as lipiddroplet-associated factors by literature search
Genes (24): ABHD5 ACAT1 ACOX1 ACSL3 ACSL4 AGPAT2 AIFM2 ANGPTL8 ANXA2 APOA4 APOB AQP1 ARAP2 ATG2A ATG2B AUP1 BCAP31 BSCL2 CAV1 CAV2 CAVIN1 CDKN1A CES1 CIDEA

Column: 12944_2022_1759_MOESM1_ESM.docx-0-Table_S1_124_factors_were_identified_as_lipid_droplet-associated_factors_by_literature_search_2
Genes (21): CIDEB CIDEC CPT1A CTDNEP1 CYB5R3 DFFA DGAT1 DNAAF1 EDA FAAH2 FABP1 FABP4 FAF2 FASN FGF21 FIG4 FITM1 FITM2 G0S2 GAPDH GBF1

Column: 12944_2022_1759_MOESM1_ESM.docx-0-Table_S1_124_factors_were_identified_as_lipid_droplet-associated_factors_by_literature_search_4
Genes (23): GIMAP2 GPAT4 HILPDA HSD17B11 HSD17B13 HSD3B7 HSPA5 ICE2 IRAK1 LDAH LMLN LPCAT2 LPIN1 LSS MAP4K4 MBOAT7 MGLL MTTP NAPA NCEH1 PLIN5 TMT1A TMT1B

Column: 12944_2022_1759_MOESM1_ESM.docx-0-Table_S1_124_factors_were_identified_as_lipid_droplet-associated_factors_by_literature_search_6
Genes (22): NNMT NSDHL OSBPL2 PCYT1A PEMT PITPNM1 PLD1 PLIN1 PLIN4 PLIN5 PNPLA2 PNPLA3 PNPLA4 PNPLA5 PRPF19 RAB18 RAB3GAP1 RAB5A RAB5C RAB7A RAB8A RAP1B

Column: 12944_2022_1759_MOESM1_ESM.docx-0-Table_S1_124_factors_were_identified_as_lipid_droplet-associated_factors_by_literature_search_8
Genes (20): RBP1 RSAD2 SCD SET SETSIP SIGMAR1 SNAP23 SPAST STARD13 SYNGR2 THRSP TMEM135 TPD52 TRAF6 TSC1 UBE2G2 VAMP4 VAPA VCP VMP1

Column: 12944_2022_Article_1759.nxml--Factors
Caption: Six genes (annexin A**2**)  The differences in gene expression, Kaplan–Meier survival analysis, and COX analysis of 114 genes in ICGC datasetPLIN2PLIN3PLIN4PLIN5PNPLA2PNPLA3PNPLA4PRPF19RAB18RAB3GAP1RAB5ARAB5CRAB7ARAB8ARAP1BRBP1RSAD2SCCPDHSCDSETSIGMAR1SNAP23SPASTSQLESTARD13STX5SYNGR2TMEM135TPD52TRAF6TSC1UBE2G2VAMP4VAPAVCPVMP1
Genes (39): ABHD5 ACAT1 ACSL3 ACSL4 AGPAT2 AIFM2 ANXA2 APOA4 APOB AQP1 ARAP2 ATG2A ATG2B AUP1 BCAP31 BSCL2 CAV1 CAV2 CAVIN1 CDKN1A CES1 CIDEB CIDEC CKAP4 CPT1A CTDNEP1 CYB5R3 DFFA DGAT1 DGAT2 DNAAF1 EDA EHD1 FAAH2 FABP1 FABP4 FAF2 FASN FGF21

Column: 12944_2022_Article_1759.nxml--Factors_1
Genes (39): FIG4 FITM1 FITM2 G0S2 GAPDH GBF1 GIMAP2 GPAT4 HILPDA HSD17B11 HSD17B13 HSD3B7 HSPA5 ICE2 IRAK1 LDAH LIPE LMLN LPCAT1 LPCAT2 LPIN1 LSS MAP4K4 MBOAT7 MGLL MTTP NAPA NCEH1 NNMT NSDHL NSF OSBPL2 PCYT1A PEMT PITPNM1 PLD1 PLIN1 TMT1A TMT1B

Column: 12944_2022_Article_1759.nxml--Factors_2
Genes (36): PLIN2 PLIN3 PLIN4 PLIN5 PNPLA2 PNPLA3 PNPLA4 PRPF19 RAB18 RAB3GAP1 RAB5A RAB5C RAB7A RAB8A RAP1B RBP1 RSAD2 SCCPDH SCD SET SIGMAR1 SNAP23 SPAST SQLE STARD13 STX5 SYNGR2 TMEM135 TPD52 TRAF6 TSC1 UBE2G2 VAMP4 VAPA VCP VMP1
